Paper: PMC11659471
Gene lists read by software from the paper's tables and supplementary files (Rummagene). Names were converted to human gene symbols, whatever the organism studied; row order is not kept.

Column: 41398_2024_3203_MOESM2_ESM.xlsx-Table_SE8-Table_SE_8_Genes_commonly_regulated_in_rat_models_of_heroin_exposure_and_OUD_dataset_from_Seney_et_al
Genes (153): ABCG2, ABTB2, ACACB, ACHE, ACVR1C, ANXA2, APOLD1, ARC, BAIAP3, BCAM, BTG2, C1QL1, C1QL2, CACNA2D2, CCKBR, CD34, CD93, CDK2, CFAP46, CHI3L1, CHRNA4, CHST8, COBLL1, COL26A1, COL6A1, CPED1, CRH, CRHBP, CRHR2, CRISPLD2, CSDC2, CSRNP1, CX3CR1, CYGB, CYP1B1, CYYR1, DCHS1, DDX11, DIAPH3, DLGAP2, DOC2A, DUSP5, EDN1, EFNA1, EGR4, ELAVL3, ELFN1, EMID1, EMP1, EPHB2, EVC, FAM163B, FAM43A, FBXL18, FEZF2, FGD3, FGF2, FLYWCH2, FN1, FOSL2, GAA, GAL3ST4, GALNS, GNA14, GNB1L, GRM2, GTPBP6, HCLS1, HIF3A, HPCAL1, HSPA12B, HSPB1, IFITM2, IGSF21, INHBB, INTS1, IRS1, ITGA10, JUNB, KANK3, KCNH2, KCNH3, KCNH8, KCNJ12, KCNJ16, KCNJ4, KCNK12, KCNN1, KCNQ2, KLF2, LIMS2, LINGO1, MAFF, MBD6, MICAL1, MMP17, MTHFD2, NFATC2, NR2F2, NSMF, NT5C, NWD1, NYAP1, OLFML2A, OLIG1, OSBPL3, PGR, PLD4, PLEKHG5, PPP1R14A, PPP1R3G, PRDM16, PRKD2, PRR5, PTCH2, PTRH1, RAMP2, RASL10A, RASSF3, RFX2, RGS1, RGS16, RTN4R, SALL2, SAMD14, SAMD5, SF3A2, SLC29A4, SLC2A3, SLC32A1, SLC38A10, SLC8A2, SMIM3, SNCG, SPRN, SPRY4, SPTBN2, TIPARP, TMEM119, TNFRSF25, TNFSF10, TP53I11, TTC12, TTC9B, TUBB4A, UNC13D, UNC5A, VEGFB, VIPR2, ZFHX3, ZFP36, ZIC2, ZIC5

Column: 41398_2024_3203_MOESM2_ESM.xlsx-Table_SE_9-Table_SE9_Z_scores_comparing_signficant_genes_from_OUD_dataset_Seney_et_al_and_rat_models_of_heroin_and_or_LPS_injection
Genes (115): ABCG2, ABTB2, ACHE, ANXA2, APOLD1, ARC, BAIAP3, BCAM, C1QL2, CACNA2D2, CCKBR, CD34, CD93, CFAP46, CHI3L1, CHRNA4, COBLL1, COL26A1, COL6A1, CPED1, CRH, CRHBP, CRHR2, CRISPLD2, CSRNP1, CX3CR1, CYGB, CYP1B1, CYYR1, DIAPH3, DOC2A, DUSP5, EFNA1, EGR4, ELFN1, EMID1, EMP1, EPHB2, FAM163B, FEZF2, FLYWCH2, FN1, FOSL2, GAA, GALNS, GNA14, GNB1L, GRM2, GTPBP6, HCLS1, HIF3A, HSPA12B, HSPB1, IFITM2, IGSF21, INHBB, INTS1, IRS1, JUNB, KANK3, KCNH2, KCNH3, KCNH8, KCNJ16, KCNJ4, KCNK12, KCNN1, KLF2, LINGO1, MAFF, MICAL1, MMP17, MTHFD2, NFATC2, NR2F2, NSMF, NT5C, NYAP1, OLFML2A, OLIG1, OSBPL3, PLEKHG5, PPP1R14A, PRDM16, PRR5, PTCH2, RAMP2, RASL10A, RASSF3, RGS16, RTN4R, SALL2, SAMD14, SAMD5, SF3A2, SLC29A4, SLC2A3, SLC32A1, SLC8A2, SNCG, SPRN, SPRY4, SPTBN2, TIPARP, TMEM119, TNFSF10, TP53I11, TTC12, TTC9B, TUBB4A, UNC5A, VEGFB, ZFHX3, ZIC2, ZIC5

Column: 41398_2024_3203_MOESM2_ESM.xlsx-Table_SE_10-Table_SE10_Z_scores_comparing_significant_genes_from_OUD_dataset_Seney_et_al_and_rat_Heroin_SA
Genes (56): ACACB, ACHE, ACVR1C, APOLD1, ARC, BAIAP3, BTG2, C1QL1, CDK2, CHST8, CSDC2, DCHS1, DDX11, DLGAP2, DUSP5, EDN1, EGR4, ELAVL3, EMP1, EVC, FAM43A, FBXL18, FGD3, FGF2, GAL3ST4, GALNS, HPCAL1, ITGA10, JUNB, KCNH2, KCNJ12, KCNJ16, KCNQ2, LIMS2, MBD6, NFATC2, NWD1, NYAP1, PGR, PLD4, PPP1R14A, PPP1R3G, PRKD2, PTCH2, PTRH1, RAMP2, RFX2, RGS1, SAMD14, SLC29A4, SLC38A10, SMIM3, TNFRSF25, UNC13D, VIPR2, ZFP36
